Paper: PMC9325507
Source: Rummagene, which extracts columns of genes from supplementary tables. Genes are given as human symbols even where the study used another organism, and not in the table's order.

Column: AJMG-190-9.nxml--Gene_symbol
Caption: be caused by a defect in primary cilium (PC) function (Hildebrandt, Benzing, & Katsanis, 20**1**)  Characteristics of the Bardet–Biedl Syndrome (BBS genes): (HGNC, HUGO Gene Nomenclature Committee Home Page. Available online: http://www.genenames.org/, n.d.; UniProt. Accessed on April 26, 2021. Available online: https://www.uniprot.org/, n.d.)BBS1BBS2ARL6BBS4BBS5BBS6/(MKKS)BBS7TTC8BBS9BBS10TRIM32BBS12MKS1CEP290WDPCPSDCCAG8LZTFL1BBIP1IFT27IFT74C8orf37SCLT1NPHP1SCAPER
Genes (23): BBIP1 BBS5 NPHP1 ARL6 WDPCP TRIM32 IFT27 SDCCAG8 BBS2 MKS1 SCLT1 BBS10 CFAP418 CEP290 SCAPER LZTFL1 BBS7 BBS1 TTC8 IFT74 BBS12 BBS4 BBS9
